Paper: PMC4196149
Source: Rummagene, which extracts columns of genes from supplementary tables. Genes are given as human symbols even where the study used another organism, and not in the table's order.

Column: oncotarget-05-6603-s002.pdf-524-Unnamed_2
Caption: 3.2% of total sites in PCOS ovaries compared to normal ovaries (Fig. 1A and **Supplementary Table 1**)
Genes (10): PCGF3, MIPEP, CYB5R2, ENPP7, CSF1R, ZC3H12D, OR52I1, COL9A3, RAB5A, SNX29

Column: oncotarget-05-6603-s002.pdf-525-Unnamed_0
Caption: 3.2% of total sites in PCOS ovaries compared to normal ovaries (Fig. 1A and **Supplementary Table 1**)
Genes (6): ZNF117, HEY2, OPCML, TTLL8, FOXR1, RGMB

Column: oncotarget-05-6603-s002.pdf-542-Unnamed_2
Caption: 3.2% of total sites in PCOS ovaries compared to normal ovaries (Fig. 1A and **Supplementary Table 1**)
Genes (13): EIF1AY, AHRR, TMEM190, OTUD7B, DNAH5, HRH1, POLR1A, GMIP, MAP3K7CL, IFT172, FAM20A, PAPSS1, DLX5

Column: oncotarget-05-6603-s002.pdf-543-C13orf16
Caption: 3.2% of total sites in PCOS ovaries compared to normal ovaries (Fig. 1A and **Supplementary Table 1**)
Genes (5): IQGAP1, COL9A3, HFE, LPGAT1, CCDC85C

Column: oncotarget-05-6603-s002.pdf-582-Unnamed_1
Caption: 3.2% of total sites in PCOS ovaries compared to normal ovaries (Fig. 1A and **Supplementary Table 1**)
Genes (5): BCAT1, PCDHB3, EXD3, CAMTA1, TMEM175

Column: oncotarget-05-6603-s002.pdf-662-CPT2
Caption: 3.2% of total sites in PCOS ovaries compared to normal ovaries (Fig. 1A and **Supplementary Table 1**)
Genes (40): SERPINI1, GINS1, CHEK1, OMD, PTGS2, SOCS3, ABCG1, GPRASP1, NF1, PLXNC1, HRH1, ZNF253, IGFBP1, AIFM1, CLEC3B, EGR3, HHEX, HLF, EGR2, RYR3, TOX, PHKA1, CYP4F3, ITGA2B, SELE, WT1, GRB14, ISG15, SLC4A8, LEFTY2, IFI6, SMARCA2, BNIP1, XAF1, MAD1L1, NR4A2, NUP58, NAGPA, IFI44L, NR0B1

Column: oncotarget-05-6603-s002.pdf-664-PTGDS
Caption: 3.2% of total sites in PCOS ovaries compared to normal ovaries (Fig. 1A and **Supplementary Table 1**)
Genes (36): AGO2, ITGBL1, COQ9, FANCI, MPDZ, DESI1, ABRAXAS2, SYNGR1, ZNF277, NCAM1, RND3, VAMP1, PGAP2, PACRG, HIVEP2, COG4, BTG3, NEMP1, GSN, FH, OGG1, SCAPER, DIRAS3, ZBTB35, FAM234B, IDS, CEBPD, SULF1, RPGRIP1L, PI4K2A, EIF4A1, TNIK, PAK3, FABP3, SMC5, SCAP

Column: oncotarget-05-6603-s002.pdf-746-Gene_Symbol
Caption: 3.2% of total sites in PCOS ovaries compared to normal ovaries (Fig. 1A and **Supplementary Table 1**)
Genes (36): MAFK, HSD17B1, PATJ, DCAF12L1, NAV2, MINDY4, TENM2, GNG4, PLPP2, GALNT15, HLA-F, CYP4X1, CCL2, NRK, KCNMA1, GEMIN8, IQCN, HLA-B, AFAP1, FAHD1, PLXNC1, MAD1L1, ANKRD11, DNAJC5, DIPK2B, FBN1, CATSPERT, CREM, HRH1, AIFM1, NR0B1, ITGBL1, DDB2, IRAG1, NBAS, DIP2C

Column: oncotarget-05-6603-s002.pdf-747-PRDM1
Caption: 3.2% of total sites in PCOS ovaries compared to normal ovaries (Fig. 1A and **Supplementary Table 1**)
Genes (14): SSBP2, RNF213, ZFAND3, TRIM14, RAB21, RLIM, ZNF503, PSRC1, TPRG1, TMEM132A, TNIK, RGMB, WDR44, RASSF5
